Paper: PMC8756160
Source: Rummagene, which extracts columns of genes from supplementary tables. Genes are given as human symbols even where the study used another organism, and not in the table's order.

Column: 2930310.f9.txt--id
Caption: Table S1 The prognostic analyses for 23 m6A regulators in the LUAC cohorts using a univariate Cox regression model  Click here for additional data file
Genes (20): VIRMA, LRPPRC, HNRNPA2B1, RBM15B, IGFBP3, FTO, WTAP, FMR1, RBM15, ALKBH5, HNRNPC, ZC3H13, IGFBP2, YTHDC1, METTL3, YTHDF2, YTHDF1, METTL16, YTHDF3, YTHDC2

Column: 2930310.f10.txt--id
Caption: Table S2 The prognostic analyses for DEGs using a univariate Cox regression model  Click here for additional data file
Genes (15): TRIM6, PON2, POLR1A, NOL10, PRKCA, RELL1, CAST, TDRD7, FEZ2, TLK1, HRH1, KRT80, POP1, IFIH1, RALB
